Paper: PMC8798059
Gene lists read by software from the paper's tables and supplementary files (Rummagene). Names were converted to human gene symbols, whatever the organism studied; row order is not kept.

Column: elife-72202.nxml--Published_concentration_for
Caption: 2014. Unlike stated in one review, we had added the different tubulin isoforms (see **Author response table 1**)Α TubulinsTUBA4ATUBA3CTUBA1BTUBA1ATUBA1C
Genes (5): TUBA1A, TUBA1B, TUBA1C, TUBA3C, TUBA4A
